Paper: PMC6888101
Source: Rummagene, which extracts columns of genes from supplementary tables. Genes are given as human symbols even where the study used another organism, and not in the table's order.

Column: Table_1.XLSX-c_IPA_USR_Direct_Only_p_0_05-Upstream_Regulator
Caption: mice fed a high and no fiber diet (feet day 6.5 post CHIKV infection) (**Supplementary Table 1a**)  Click here for additional data file
Genes (63): ATF3 BRCA1 CEBPA CEBPB CREB1 CREM CTNNB1 DACH1 DLX3 EGR1 EGR2 EHF ELK1 FOS FOSL1 FOXO3 GATA3 GATA4 GATA6 GLI2 HDAC1 HES1 HIF1A HMGB1 ID3 IRF8 JUN KLF4 LEF1 NCOA1 NCOA2 NFKB1 NFKBIA NOTCH1 NR3C1 NUPR1 PARP1 PAX1 POU2AF1 POU5F1 PPARG PRDM1 RELB SMAD3 SMAD4 SMARCA4 SOX2 SOX7 SP1 SPI1 SPIB STAT1 STAT3 STAT4 TAF4 TP53 TP73 TSC22D3 TWIST1 VAV2 WT1 WWTR1 ZBTB16

Column: Table_1.XLSX-e_IPA_USR_direct_Indirect-Upstream_Regulator
Caption: mice fed a high and no fiber diet (feet day 6.5 post CHIKV infection) (**Supplementary Table 1a**)  Click here for additional data file
Genes (209): ADIPOQ ADORA2B ADRB3 AGT ALOX15 APC APOE APP AREG ATF3 ATP8A2 B2M BMP2 BMP4 BRCA1 BTK C1QA CAMP CCL2 CCL3 CCL5 CCN1 CCR2 CEBPA CEBPB CHRNA7 CHUK CORT CREB1 CREM CRY1 CRY2 CSF1 CTNNB1 DACH1 DICER1 DLX3 DMP1 DUSP1 EGLN1 EGR1 EGR2 EHF ELK1 ERBB2 EREG F2R F2RL1 F3 F7 FADD FASLG FBXO32 FGF1 FGFR2 FN1 FOSL1 FOXO3 FYN GAS6 GATA3 GATA4 GATA6 GHRL GIP GLI2 GRB2 HDAC1 HES1 HGF HIF1A HMGB1 HSPD1 ICAM1 ID3 IFNB1 IFNG IGF1 IKBKB IL10 IL11 IL13 IL17A IL17RA IL1A IL1B IL1R1 IL21 IL27 IL27RA IL7 ILK INSIG1 IRAK4 IRF8 ITCH ITGB2 JAG2 JUN KLF4 KRAS KRT17 LEF1 LIF LTF LYN MAP2K1 MAP2K4 MAP3K1 MAP3K7 MAP3K8 MAPK1 MAPK12 MAPK13 MAPK14 MAPK7 MAPK8 MAVS MET MIF MKNK1 MOG MUC1 MYD88 NCOA1 NCOA2 NFKB1 NFKBIA NOS2 NOTCH1 NR3C1 NT5E NUPR1 OGA OSM PARP1 PAX1 PDGFB PF4 PLA2G10 POU2AF1 POU5F1 PPARG PRDM1 PRKCD PRL PRNP PTGER4 PTH PTH1R PTHLH PTPN22 PTPRJ PTX3 RAF1 RETN RIPK2 RPSA S100A8 S100A9 SAMSN1 SCD SFTPA1 SMAD3 SMAD4 SMARCA4 SOCS1 SOCS3 SOX2 SOX7 SP1 SPARC SPI1 SPIB STAT1 STAT2 STAT3 STAT4 TAF4 TANK TET2 TGFA TGFB1 TGFB2 TICAM1 TIRAP TLR2 TLR3 TLR4 TLR7 TLR9 TNF TNFSF11 TNFSF12 TP73 TREM1 TRH TRPS1 TWIST1 UCN VAV2 VCAN VEGFA VIP WNT5A WT1 WWTR1 ZBTB16 ZFP36

Column: Table_1.XLSX-l_Buty_vs_Water_USR-Upstream_Regulator
Caption: mice fed a high and no fiber diet (feet day 6.5 post CHIKV infection) (**Supplementary Table 1a**)  Click here for additional data file
Genes (54): AR ATF4 CDKN2A CEBPA CEBPB CREB1 CREM CTNNB1 DACH1 E2F1 ELK1 EP300 ESR1 ESR2 FOS FOSL1 FOXO1 FOXO3 HIF1A HMGA1 IRF3 IRF8 JUN KLF4 NANOG NCOA2 NFATC2 NFKB1 NFKBIA NKX2-3 NOTCH1 NR3C1 NUPR1 PDX1 PML PPARA PPARG PRKCB PTH RARA RELA SMAD3 SMARCA4 SOX2 SPI1 SREBF1 STAT1 STAT3 STAT4 STAT5A STAT5B STAT6 TP53 TP63
